Paper: PMC10788478
Source: Rummagene, which extracts columns of genes from supplementary tables. Genes are given as human symbols even where the study used another organism, and not in the table's order.

Column: TCA-15-131.nxml-TABLE_4-Unnamed_0
Genes (14): CPEB3, CKAP4, RHEB, FBXW5, SMIM13, GNB4, OSTM1, FKBP4, ELL2, DDAH1, HIPK3, KATNAL1, SNX30, UHMK1

Column: TCA-15-131-s006.xlsx-Table_S3-Table_S3_Differentially_expressed_genes_between_floating_versus_adherent_component_A427_cells
Genes (1005): KANK2, SLIT2, CTSS, SLC1A6, ACSL6, SDK2, FGF13, ST8SIA4, RGPD1, BMP4, NRXN3, PTCH1, TSLIG1, COX17, CARS1, GLI1, TMEM169, VSTM1, KRT86, SELENOP, ANXA8, GOLGA7B, PLPP1, PMF1-BGLAP, UNC13A, LYAR, MAP1B, CKAP2L, PNPLA2, FUT9, SLC49A4, SLIRP, IRS1, DPYD, ITGA7, PTGER3, GALE, RASGEF1C, NOTCH3, MSLN, SHISA4, LRP1, DCDC1, BCAR1, GALNT14, FOS, AURKA, VGLL2, BMP6, DLGAP1, LRRC37A, KCNJ3, ACP7, SPATA18, RUMY4, SLC35F3, CYCS, TGM2, UPP1, CTNNA2, RUVBL2, PCDHA10, LPAR3, FGF8, TUBE1, PDGFB, NFIL3, ZDHHC22, ADGRG1, WARS1, OR51M1, ARHGAP24, S100A2, TMEM52B, TAF13, SERPING1, CEACAM1, CD82, ISL1, LAT2, CXCR4, PCDHA2, PDZRN4, LAMA2, ELFN1, CDH11, ABHD14A-ACY1, SMARCD3, ARL4D, PDLIM3, JAKMIP2, PCDH7, FABP5, NKAIN1, UQCC2, ATP6V1C2, DUSP1, RASSF7, RIDA, KRT8, SEMA3D, MAGED4, IFIT3, ISCU, MRPL21, COL11A2, TICAM2, RUNX1, GPX1, FZD4, COL4A5, PTRH1, CCDC74A, SDK1, CYP4V2, ARG2, KCND2, KAT2B, SPRR2E, CDK6, PDP1, KPRP, OSCAR, DNAH6, SPATA17, TNFRSF9, MEF2B, FADS2, COXFA4L3, TRIM55, VCX3B, CHGB, IER5L, GOLIM4, DGAT2, CXCL2, TLE4, ARHGEF40, PBLD, EPOR, ARHGEF3, CTPS1, CHAC1, TGFBR2, SESN2, ZNF345, SLC18A2, RNASE4, ZBED6, ANG, MAOA, F2R, SRP19, ABCC6, BIN2, SMN2, SEL1L3, ODAD1, NFIB, HCN3, MDK, IGFBP7, NSMF, NEDD8-MDP1, STUM, FRRS1, ERO1B, DNM1, CHCHD10, CNTN1, TREX2, SDC2, RP1, PID1, ATF3, ZNF580, ARL4C, SPANXA2, NR2F1, NXN, ADM2, CC2D2A, GPR137C, NUDC, LIF, ITIH5, PDCD5, MRPL58, LEPR, BOLA3, NTSR1, AKAP5, CDC14B, CLU, EPHA5, SRPX2, PDGFRL, KRT19, COL5A2, BAHCC1, ITPKA, DRAXIN, SHD, CKS2, IL31RA, SLITRK5, TIAM1, CARMIL2, ACHE, GABBR2, ASXL3, IL17RB, MACC1, CKB, PPIL6, PMEPA1, KSR2, RXFP1, SERTAD4, ZNF704, GLI3, TPD52L1, MAGED4B, PNRC1, COLGALT2, ATP2A3, ASB5, NDUFAB1, ZNF165, BSCL2, PDE10A, APOL6, MCM5, TMIE, ANTXR1, TCP11L2, DEGS2, UPK3BL1, HMGCLL1, ZFP36L1, CTSO, TRIB2, ANXA8L1, APBB3, C12orf57, RNF122, KRT17, GOLGA6L4, CASP10, EGR1, SGCE, CALHM5, RUMY2, CALHM4, HYAL1, SNED1, CAPRIN2, RGS16, ST3GAL1, FAM161B, LIN7B, ATL1, ABCG2, CPLX2, GPR15, H2AC7, IGFL2, TUBA1A, RRAD, ILDR1, TRPM2, IRX5, NAV2, STON2, DCLK2, LSM1, PALM2AKAP2, AKAP3, FAM156B, IRF8, USH2A, KCNMB4, PLAU, BMF, GOLGA8B, DDIT3, PTAFR, SYTL2, IKZF1, STEAP1, STC2, DCP1B, C1QL4, PCDH9, ZNF619, LOC728392, ZNF575, SYT5, CDC20, RTN4RL1, NPL, RIPPLY3, SAMD9, BCL2A1, RRAGD, BCAT1, GTF2H2C, FADS1, CA11, NEURL1, FAT3, IL13RA2, RABL3, ICAM5, THSD4, PACRG, TNS3, NDST4, ID4, EPHA3, HES1, PDE2A, GRIN2D, MTRF1L, SCHIP1, IER3, CDKN1A, LAMA4, FGF11, ARL14, ZNF157, CCDC71L, TNFRSF21, CRISPLD1, ANKRD30A, PMAIP1, SHISA9, NDUFAF2, ERC2, F2RL1, PELI3, MYCBPAP, ZNF709, PIANP, SLC52A3, SOWAHB, RNF207, JMJD7, B3GNT9, CCNB1IP1, ITGA5, IFIT2, GMPR, B3GNT5, KIAA0319, BCL2L1, PARD6B, CDC14A, KLRC4-KLRK1, SLC11A1, PKD1L2, TMSB4Y, IL4I1, IRF2BPL, PTPN22, EPAS1, SLC6A15, H1-0, CYBRD1, TUBB2A, CD24, FLVCR2, RTBDN, CCDC40, CCL5, IL15, TGIF2-RAB5IF, TMEM183A, CALCRL, RASGRF2, NMNAT2, SNRPF, NR3C1, BTC, TMEM200C, ZNF816-ZNF321P, JPT1, SAPCD2, MYO10, SMAD9, DUSP5, GPR19, HMMR, CDC50B, JUN, TLE3, LIX1, MXD3, PPARG, CNKSR2, KIAA1755, FAM156A, MT2A, EGR2, TRAPPC6B, BRIP1, SSBP2, CENPS-CORT, SPIN4, MED12L, NAIP, APLP1, IL12A, C3, FCHSD1, EBNA1BP2, CEMP1, SERINC2, CPED1, KIF5A, PTPRM, MTHFD1L, WNT10A, PPP1R16B, LY6H, VCAN, SLC2A14, TCIM, LIN28B, PDIA2, TCP10L, RIMBP3B, NOL6, LAMP3, KIAA1549L, SUN3, TMEM200A, TIPARP, TSLP, GPM6A, SOX2, COL6A1, SYT11, SH3BGRL, TFPI2, CXCL8, MAL2, TNFSF9, NXPH3, CCND2, SLC16A14, RPL22L1, LRRC73, CNTNAP2, GRM4, LAMA1, GPATCH4, SALL3, RBMY1E, SYT15, QDPR, NOCT, ARHGAP45, LAMC2, CLUL1, SARM1, ZFHX4, MYCT1, HK2, ZNF446, SERF1A, RBMS3, AADAC, FBXO10, AASS, FHL2, PXN, ID2, GZMB, ANKRD10, KLRG1, UAP1, HAND2, EPHA4, KCNJ2, RSRP1, TNIK, RIPOR3, PCDHGA7, EBI3, PRSS23, UBE2C, EHF, ID3, KCNH3, MTM1, ARMH1, MVD, PHOSPHO2-KLHL23, JMJD7-PLA2G4B, CHST7, GABRA2, STPG3, LTB, CPM, KIF26B, SAMD11, COL5A1, ECE2, ANKRD34B, SAGE1, ACSL5, TFAP2C, RGS9, GRIK5, INTS6L, SH2D5, ULBP1, CLMP, TRIM45, LAMB2, GPER1, TENM3, PCDH17, MEF2C, PLA2G4A, SLC38A6, VLDLR, TTPA, MOSPD1, RPS10-NUDT3, MYL5, CCIN, PISD, TBC1D32, CYP4F11, FAT4, CFH, SLITRK6, HKDC1, ITGA2, SLITRK3, CHL1, CYP24A1, PDE4A, HLA-DMA, OSBPL7, DHRS2, GRHL3, MYH15, NYNRIN, ZNF559-ZNF177, ABTB1, WNT16, TRPC1, BRINP3, LAMB3, TRABD2A, RANGAP1, RGL1, LBH, GBE1, NLGN4Y, BEND6, SKAP1, KRT15, CLMN, IFI16, PRAF2, BHLHE40, DSC1, ALDH3B1, F8, RUNX2, PGM2L1, BATF3, DPP6, DCLK1, LCN2, ANKRD20A1, PON3, HOXD3, TNFSF10, MTLN, NRIP3, SIK1, ID1, KLHL24, PWWP3B, KIFC3, NT5E, MT1X, PRRT2, KNSTRN, PAK1IP1, HSFX2, ECM1, PROCA1, SUSD2, VWA5B2, SBSN, COTL1, ZMYND10, SCD, CEBPB, ZNF251, SCNN1A, UTF1, AFAP1L2, HLX, MAP2K3, SOX11, SLC25A35, LRRTM4, PAPPA, BNC1, SYNE1, ADGRL3, NKD2, ARHGAP29, CLEC18A, CDCP1, POPDC3, COL3A1, RBM3, LIMA1, ATRNL1, HYPK, MC1R, HEY1, KCNN4, BCO2, MAP1A, SERHL2, MICAL2, LDB3, AARSD1, UPK2, CASS4, PNPLA6, ENC1, ACOT11, ERBB4, TRMT9B, PRRT3, KRTAP2-3, CD68, ZNF296, STK40, NDRG4, MAST1, S100A11, DMRT1, DDIT4, IDI1, SYNGAP1, NFASC, SCLY, MPPED2, PPFIA2, NEGR1, DLG2, LZTS1, AHNAK2, SEZ6L2, ZNF30, CD200, YPEL2, ROBO2, SH3BP2, SFRP1, PCDHB16, EIF3CL, NME1-NME2, IGLON5, TIMM44, NID1, TAPBPL, NDUFB3, ACACB, PCDHA12, RGPD6, ZIC3, H2BC21, IRX3, SSBP3, GPR87, TLCD4-RWDD3, UBASH3B, RFTN1, ANXA3, PCDHGB4, C2CD4C, FZD7, B3GALT4, LGR6, MCTP1, NLGN1, TPRKB, LRRC24, FREM2, PLAUR, C8orf44-SGK3, RORC, VWF, ALPK1, OLIG2, NOL4, MYOF, SPRR2D, ADAMTS5, ERVMER34-1, MECOM, EXOSC7, SRCIN1, ADAMTS16, TMEM14B, SEPHS2, ITGAM, PDGFC, RPF2, MIX23, MAML3, ATP6V0A4, JPH1, ORAI3, COL11A1, SIPA1L2, LMNTD2, CYP1B1, ITPKB, CYS1, RGL3, DQX1, TAB3, ZNF41, PFDN2, CCDC146, SPP1, LGI2, CLIC3, EXPH5, STON1, QPCT, H3-3A, EHD4, NCAM2, THNSL2, NUAK2, FAM13A, FAM167A, TMCC3, EPHB3, OR3A2, H2AC17, EBF2, CCDC87, CRACR2B, KRT18, MAGEC1, CDH19, SMARCA2, SYK, FSBP, MGLL, MYEOV, SESN3, RPL17-C18orf32, PCDH18, RGS5, BCHE, APC2, RAG1, WDR91, PIEZO2, SERPINE1, EVA1C, CASP4, NKX3-2, TSPAN1, TMEM158, TRIM9, BAMBI, GUCY1A2, USP43, GCAT, KLF4, COL9A2, PRKCG, CAB39L, GRAMD2B, RND2, MMP1, AFF3, NR5A2, MACF1, CPVL, C2orf15, NEBL, CD69, VDR, OLR1, ALCAM, LDB2, STK17B, FSCN1, CCL20, FOSL1, TNS4, EPHA7, CENPA, MAB21L4, POLR3G, PDCD2L, TDRD9, BIK, PRDM1, LONRF2, DTNA, TLR6, EGFLAM, ITGB8, CTSB, FHOD3, RARB, IL20RB, AJM1, ZNF581, DISP3, PNO1, CDH10, SLC30A1, CLEC18B, GRIK2, PROS1, CES4A, MDGA1, STXBP6, FSTL5, TSC22D1, RUMY1, IGFN1, ARHGDIB, ALDH8A1, HERPUD1, MTCP1, CORO7-PAM16, APBB2, NDUFAF8, SLC2A13, FLRT2, TUBB2B, AKR1C2, PCDHAC1, SH3RF2, ANGPT1, IL23A, KCTD14, NKX2-1, S100A10, CISD1, TNFRSF19, SKIL, MAP3K12, SYP, NOPCHAP1, NKX2-2, TMEM191C, PIP5K1B, TRIB3, ITPRID2, ANTXR2, RAB27B, ELK3, SPRR2A, DHRS9, EMP1, SLC35F6, PHLDA2, FAM219A, PAX5, FZD2, APBB1, S1PR5, TNIP3, NCKAP5, CLDN4, THSD1, TBC1D17, PSAT1, RAP2B, BICDL1, LACC1, PRR16, EPS8, AMD1, MTMR11, AOC2, PPFIA3, ACVR1C, B3GAT1, NTN3, HOXA10, PAGE4, SLC4A7, CARMIL3, MGAT4C, ADAMTSL1, SMAD6, SREBF1, CALB2, HBP1, CEBPG, CCDC92, MYO16, BCOR, PTHLH, PLXDC1, LIPA, SAXO5, HGSNAT, SP8, ASB4, FOXD1, DLL3, NAT1, CT45A6, CDKN3, KLHL14, NDRG2, ZNF836, UPK3B, PGCKA1, GPRC5A, SETD7, KRT80, AGTR1, BACE1, ACOT1, DYSF, GADD45A, GDF15, RGS2, FJX1, KRT81, PBXIP1, CLEC4F, DOCK4, TMEM40, ICAM4, AHRR, HAS3, ZHX3, MTURN, GOT1, RGMA, MPHOSPH6, SLC4A8, HBEGF, FOSB, CUL4B, HRH1, ZSWIM5, ITGB3BP, CPA4, PPBP, SLC39A10, MCC, PRAG1, KAZALD1, UCP3, FZD1, TMSB4X, ARMC12, SELENOH, DALRD3, IL32, TNFAIP3, DISC1, KCNA6, PCDHB12, TRPC6, ST8SIA1, CHPF2, TGFA, PFKFB4, ING4, TPBG, MRPS10, CITED4, MAN1A1, CYP4F22, NRG1, CXCL1, HSFX1, CDH7, NFATC4, IQGAP2, DBP, TMEM108, COL1A1, EFNA5, NDNF, LPL, MMRN1

Column: TCA-15-131-s009.xlsx-Table_S6-Table_S6_Differentially_expressed_genes_between_LGR6-silenced_versus_control_siRNA-treated_HCC15_cells
Genes (278): FUT1, GMFB, OSTM1, CCN2, FGF21, SLC1A5, OSGIN2, EAF1, CAPRIN1, BHMT, IL12A, SGMS2, BCAT1, SH3RF1, TMEM37, FBXW10, BCL2L15, MICOS10-NBL1, SAXO4, CLOCK, FKBP1A, YRDC, PTPRQ, EXOC5, TSC22D3, CYP4V2, NR1D2, COL28A1, LONP1, PEX12, REC8, SMIM13, GPR65, NR4A3, VWCE, KLHL15, ANKRD46, HLA-DPB1, ADM2, GNB4, BACH1, SCML2, CPEB3, MTARC1, PAQR6, RASD2, RCC2, CAND2, ALDH1L2, TMEM8B, UNC13A, LDLRAD3, MBOAT2, ATP6V1E2, LGR6, LHFPL6, PPP1R37, SELENOI, SCML1, KCTD9, ATL3, ANKRD2, RSL24D1, GRPEL2, RAB11FIP4, AGPAT5, MMP10, ZNF213, PRKAA2, TRMT9B, CREM, UHMK1, INTS8, KATNAL1, RNF144B, KISS1R, USP6, EXT1, TIMM17A, SMN2, TESC, DDAH1, SBK1, BTBD9, MGAM, TMEM64, ANXA3, COLGALT2, ASS1, LMNB1, KPNA3, ADAMTS8, HS2ST1, ACRBP, FNDC10, HHAT, MBOAT1, PDHX, SLC22A3, MICB, CCDC85B, GCNT4, TXNIP, RANBP10, KANK2, ELL2, LIPA, PDGFRB, EDIL3, CKAP4, CHURC1-FNTB, CKLF-CMTM1, CNTF, SMCO4, ENTPD7, PDE3A, GFRA3, SUZ12, VPS54, F2RL2, SELENOF, TMEFF1, CAV1, SLC25A13, MEAF6, TGM2, LAGE3, TGFBR1, GSTT2, DSE, ANKRD20A1, SAR1A, GPRIN1, ANO2, RHO, RAB40B, LRRC58, PLGLB1, CAVIN2, GPHRB, CLDN12, DDR2, WWTR1, NUPR1, B4GALNT1, KNDC1, CDC42EP5, METRNL, FBXW5, MTFMT, NUSAP1, DENND6A, NUAK1, RHEB, FAM131B, ELOVL7, CMTM6, ZNF154, MEA1, FOXD4L1, APAF1, ZBTB18, MYO9B, RBM3, PER3, CNOT11, JKAMP, STC2, MRAS, PSAT1, DCAF10, DLX2, NEDD8-MDP1, RNF125, CYP24A1, SLC25A32, CAP1, GPR179, SLC1A2, PRTN3, TGIF2-RAB5IF, SLC25A30, TGFBR2, PXMP2, SNX30, CUL4B, ZNF506, MLLT1, DENND11, PMAIP1, TMEM250, RPL36A-HNRNPH2, KDM7A, MTMR9, LITAF, LRRC17, FKBP4, TAGLN, HIPK3, PIP5KL1, PTPN14, TMEM144, AGBL2, CORO7-PAM16, WDR37, PSPH, SLC31A1, PILRA, SORBS2, AP4E1, PGAP4, MYLK2, VGF, SLC39A9, C2orf15, GABRR2, ZC3HAV1L, CAMK2B, PLAG1, MCF2L, PDE4D, CDK6, HAL, RAB12, CEACAM19, CEP20, CACNG7, TXNRD2, SINHCAF, DNAH17, ELMOD2, SRGN, YOD1, HAS1, CHAC1, SLC35G2, LKAAEAR1, NOL11, NXPH4, BEAN1, KANK4, ASNS, C1orf122, NTF4, TFAM, RAB10, CLIP2, KIAA0319, TMOD2, NR4A2, EFCAB6, MYLK4, HOXA9, NMD3, LCOR, MYO1E, ATP8B2, GNGT1, XTBD1, XK, RNF103-CHMP3, RAP1GDS1, EOGT, GPX3, CDC50A, PHF10, NIPA1, SEC14L5, RIMS3, SNX18, CDC27, WDR83OS, SLC36A1, MYH14, ESRP2, HDAC3, SUPT6H, PTGFRN

Column: TCA-15-131-s010.xlsx-Table_S7-Table_S7_Differentially_expressed_genes_between_LGR6-silenced_versus_control_siRNA-treated_A427_cells
Genes (556): HOMEZ, RASGRP3, ZNF324B, GLRX, NREP, GPM6A, CUBN, PARP8, USP43, CYTH1, CXCL2, CLDN9, PODXL2, FNDC10, FAM199X, RNF182, GALNT14, DYM, RHEB, CCDC136, ECT2L, KLHL22, PRR14L, GSTZ1, RAB3A, SLC16A4, GMFB, SCML1, PIM3, AXL, HPS5, MICB, SGMS2, LRRC36, NDUFAB1, TNFSF10, CCDC184, TMEFF1, TCF24, PAK3, FNBP1L, PEX12, CHAC1, TP53INP1, ST6GAL2, DLL1, PAQR8, GRID2IP, CAPS, ARL4C, AMDHD1, ZNF487, ARSB, TGIF2-RAB5IF, LONP1, RORA, SMPDL3B, H2AC11, CXCL3, ACVR1B, HCLS1, CALD1, MEAF6, BAIAP2L2, SLIT3, TICAM2, DOT1L, BEND4, C8orf34, APAF1, ADPRHL1, ANXA9, SLC44A5, FKBP4, EXOC5, BTBD19, MYCBPAP, KPNA3, RAP1GDS1, CAV1, FMN1, DSE, NDST4, NAALADL2, NT5E, TMEM52B, LIMK1, WWTR1, TNIK, MEAK7, PDK4, IRF6, P2RY8, BAZ2B, PAPPA2, TIE1, LCOR, MEST, ADGRL4, MEA1, RAD21L1, C1QTNF3, MTMR9, BEST3, IFT57, ST3GAL3, PHACTR3, SUZ12, CCDC3, SIK1, SEC31B, SAMD15, FSCN2, CHRNA3, SCN4A, HYDIN, LMNB1, XXYLT1, BMP8B, MYL12A, JAM3, AMOT, EFR3B, INTS5, CTSO, GNG7, CYP26B1, KDM7A, CRABP2, ZC3H6, SGCG, C11orf68, CPNE5, LEPR, PIN4, TMEM220, STRA6, SLC36A1, CSMD3, SLCO4A1, MOSMO, SLC25A13, LDLRAD3, ZNF619, FBXW5, ZFP36L2, ODAD1, F8, SLC66A3, ORAI1, HMGCL, CD72, SELENOF, CCDC89, PER2, TMEM144, MYH14, PLA2G15, RINL, PLXDC1, CORO7-PAM16, RNASE1, UHRF1, SLC13A3, SOCS1, UHMK1, AMPD3, CXCL1, ICAM1, ANGPT1, POTEE, PDE4D, MYADM, YOD1, RCC2, ERMAP, LHFPL6, CAPRIN1, ZXDB, TFEC, KANK2, BSN, KLHDC1, CD163L1, DNAI4, HSPB6, ST20-MTHFS, TECTA, FYCO1, IFNE, ZNF213, RPIA, MLLT1, BRMS1L, SKIDA1, REXO1, RAB26, FGF18, NLGN3, LRRN4CL, CASTOR2, TMEM116, BCAT1, PRTN3, ZDHHC22, SLC35G2, MRPL38, PITPNC1, FOLR1, PLSCR4, SINHCAF, NME3, MUC5B, KCNH3, SBK1, CADM2, DKK3, CAV2, TRMT9B, BAGE5, SPP1, SYNC, TMEM156, CLCN4, TEX13B, SAMD11, TRIM39-RPP21, LIPA, SAXO4, EIF4E1B, AZU1, DNHD1, CFAP221, TGFBR1, MBOAT1, TOR2A, MAB21L4, KCTD19, BLCAP, LAGE3, ICAM4, SLC39A9, RAB34, CYRIA, PRSS12, SPOCD1, LIN28B, C16orf86, PPP1R37, POC1B-GALNT4, LGR6, FAM86B2, MMP14, TNFSF13, IGSF11, TTC9, HTRA1, PRR15, PRNP, ATP8B2, YAP1, ZC4H2, PXYLP1, CD226, SLC2A1, ZNF117, FUT9, RIMBP3B, S100A2, SLC25A22, CTH, RPL21, TNNC1, GLO1, CYP46A1, RBMY1E, H3C4, SLC9A3, ADAM21, CYLD, SMN2, FOXO4, TIAM1, DDAH1, THAP2, ARHGEF37, CHRNA7, IGF2BP1, RGL3, SPTB, LGI2, ITGB8, SAR1A, TLCD4, CXXC4, SPIN4, EREG, ELL2, GOLGA6L10, DNAJC5B, DNAJC30, SVEP1, PAQR6, RSAD2, TGM2, MAPK13, GNB4, SESN3, ACTA2, SEMA6B, SLC35D1, PLCB1, COMMD1, ACVR1C, TMC5, THAP4, ELMOD2, EIF5AL1, TMEM250, IRAK3, DRICH1, APH1B, CALHM4, KIAA0408, ARHGAP18, C19orf18, PLAAT4, SLC16A2, IL11, MBP, SELENOP, TFAM, RAB8B, CCDC85B, CYP4V2, GCNT4, EPS8L1, CAMK4, EHD1, SUPT6H, MEGF6, MACC1, HEXIM2, PTPN5, GTPBP6, HIPK3, ZNF382, MBNL2, RGPD6, SLC7A5, VPS37C, BMP6, BCL7C, CYP2U1, CHIC1, NR4A3, GPR3, ZNF157, MMP28, AGFG2, ZMAT3, NANOS1, DDX49, NUAK1, ANKRD46, B4GALNT1, H2BC5, WDR37, POM121, GRAMD2B, PHF2, UBE2D4, TYW3, ANO4, LDB3, RAB11FIP4, PGAM5, FNIP2, NMNAT3, TMED9, BCAR1, TMEM41B, GPR137C, NEFL, LITAF, PPME1, DCDC2, MROH8, IHH, CKAP4, SBK3, CYBRD1, SLC25A30, PRRT3, TMEM43, PDE3B, ENTPD7, SPTSSA, HDAC4, SRPK2, ZNF185, TGFA, AK7, SMIM13, SESN1, STK31, THNSL2, MICOS10-NBL1, BARHL2, SLCO1B1, DNAAF4, C1RL, ARMC12, KLRD1, STEAP2, PIGZ, E2F4, CARM1, KATNAL1, SMAD7, ACADSB, PAIP2B, AVIL, PON1, OTUD1, UBAP1L, PAX1, RRP1B, NR1D2, METRNL, CHST11, NR6A1, NPAS1, ARPC4-TTLL3, PDHX, NFATC4, DDX59, ZNF415, CPM, GATA2, CPT1B, CEP20, MYO9B, CIMIP2B, IKZF3, CDH7, LETM1, PROCA1, LAMP2, PBX1, ANKRD20A1, PFKP, ANKRD34B, PREP, BTBD9, ZBTB18, FOXG1, TRIM5, AKT1S1, MUC15, IL1RAP, S100A4, NIPSNAP3A, ZHX1, NAV3, CALML6, DTD1, TAMALIN, SYN1, SEMA3B, HDAC9, CPLX2, CT45A6, OSTM1, NIPA1, TRDMT1, GPR15, TMEM64, ZFP2, ARHGDIB, CLDN16, MRAS, ACSS1, ILDR1, FBLL1, GTF2H1, KRCC1, C1orf122, CHRNA4, LEPROTL1, SAMD4A, OSGIN2, XK, SCML2, PRKAA2, KLHL28, TTC33, CATSPERE, SLC6A12, COMMD3-BMI1, CPEB3, SHC2, TCAF2, ZNF559-ZNF177, SOX9, CHPF2, GPHRB, ZNF33A, KLF8, PTGFRN, INTS8, SLC7A2, CBR4, KLK7, PTPRS, ATP6V1B1, DHRS3, TPPP, CLEC4F, ASPRV1, IFT46, SGPP1, NMRK1, ITGAL, ACVRL1, HDAC3, MYLK, SNX30, AGBL2, PIM1, RAP2B, XKR4, SH3RF1, NANP, SNX18, ELAVL2, NTN3, FBXO10, KCTD14, RNF103, PDZD2, LGSN, TMEM45A, C1QTNF1, C3orf70, WDR83OS, TMOD2, SLC25A23, PTGS2, MPP2, GPSM1, CUL4B, ANKRD30A, PRDM6, CYP1B1, ARL6IP1
